Gene lists read by software from the paper's tables and supplementary files (Rummagene). Names were converted to human gene symbols, whatever the organism studied; row order is not kept.

Genes (20): ABCA1, ABCA2, ABCA3, ABCA5, ABCB10, ABCB6, ABCB9, ABCC1, ABCC10, ABCC5, ABCD1, ABCD2, ABCD3, ABCF1, ABCF2, ABCF3, ABCG1, ABCG2, ABCG4, TAP1
Column: antioxidants-09-00455.nxml--Unnamed_0
Caption: Effect of silybin and dehydrosilybin isomers combined with doxorubicin at IC25 on expression of ABC (ATP-binding cassette) superfamily genes in doxorubicin-resistant ovarian carcinoma (A2780/DOX)Gene SymbolPPIABCA1ABCA2ABCA3ABCA5ABCB2ABCB6ABCB9ABCB10ABCC1ABCC5ABCC10ABCD1ABCD2ABCD3ABCF1ABCF2ABCF3ABCG1ABCG2ABCG4

Paper: PMC7278776
